Paper: PMC11736958
Gene lists read by software from the paper's tables and supplementary files (Rummagene). Names were converted to human gene symbols, whatever the organism studied; row order is not kept.

Column: 40478_2025_1926_MOESM1_ESM.docx-3-Type_1_Fiber_Markers
Genes (17): ANKRD2 CA3 CD36 CYB5R1 FABP3 LDHB MYH7 MYL12A MYL2 MYL3 MYL6B MYOZ2 PDLIM1 TNNC1 TNNI1 TNNT1 TPM3

Column: 40478_2025_1926_MOESM1_ESM.docx-3-Type_2a_Fiber_Markers
Genes (15): ALDOA GAPDH LDHA MYBPC2 MYH1 MYH2 MYL1 MYL11 PFKM PGM1 PKM TNNC2 TNNI2 TNNT3 TPM1
